Paper: PMC4740184
Source: Rummagene, which extracts columns of genes from supplementary tables. Genes are given as human symbols even where the study used another organism, and not in the table's order.

Column: ncomms10582-s2.xlsx-Sheet1-Supplementary_Data_File_1_Genes_altered_in_MHC-II_melanoma_cell_lines_versus_MHC-II_-_cell_lines
Caption: Supplementary Data 1Genes altered in MHC-II (+) melanoma cell lines versus MHC-II (-) cell lines
Genes (154): RFX5 SRGAP2 ASB9 BTBD16 SHROOM4 BFSP1 HIVEP3 KHDRBS3 HLA-DQB1 CHST6 SPATA6 FLRT3 ITGA6 IFNGR2 SH2D4A ZMIZ2 CLMN POU3F2 SAMD5 GUCD1 RNF125 TIAM1 VPS37B TM4SF18 SNX10 GLDC CCSAP PTPRZ1 ITGB3 HLA-DMB ABCB9 CIITA PTPRB CSRP2 FHL1 DUSP1 CD74 PREX1 ROPN1 HOXC13 CTSE PSTPIP2 PITPNM2 ZNF827 DCPS ST6GAL1 PLXNB3 DSP MSR1 MAML3 TRIM9 FREM2 RTP4 NFATC2 KAT2B PTGR1 GULP1 ZC3H4 LYPD1 ZNF585B SYTL2 SIPA1L2 TFAP2C FOXD3 MMP8 LMBR1L S100B SORBS2 SYNM ABCF2 RASSF4 SNRPB2 HEBP2 MIA TGFA SLC35F1 HLA-DRA LDLRAD4 LCA5 NGFR DPY19L1 PYGB PMP22 ATP10B ITGB8 SHC4 CUBN SPRY2 FHDC1 ITPK1 LOXL1 ACP6 SEMA3F NUBP1 PLP1 HPS5 NOTCH3 TRPM8 ABTB2 CDK5 RAB10 SERINC2 GNG2 GAS7 PAQR8 METRNL FABP7 TMTC2 SLITRK6 TRIM61 TANGO6 SHROOM2 NFIL3 FRMD5 INPP5E COQ8A HLA-DPA1 C10orf143 SLC26A2 SPATA13 EPHA3 B4GALT6 PLAGL1 HLA-DMA DAG1 SMARCAL1 ANKRD33B UGT8 DDHD1 EXTL1 CD58 ZCCHC17 SDC3 PIAS2 TBC1D2 FAM78B TMEM171 CDH11 PRKG1 MARCKSL1 TNFRSF21 TNC TNS3 CCDC191 INPP5F NFKB1 MAN1A1 ST3GAL4 HLA-DPB1 LPCAT2 FOXP1 ERBB3 STEAP2 TMX4
